Paper: PMC5554737
Gene lists read by software from the paper's tables and supplementary files (Rummagene). Names were converted to human gene symbols, whatever the organism studied; row order is not kept.

Column: v1.xml-Table_3-Gene
Genes (6): ACVR2A, BMP6, BMPR1B, INHBA, TGFB1, TGFB3
